Paper: PMC10351348
Gene lists read by software from the paper's tables and supplementary files (Rummagene). Names were converted to human gene symbols, whatever the organism studied; row order is not kept.

Column: NIHMS1907079-supplement-4.xlsx-Sheet1-S-Table4_List_of_genes_belonging_to_different_categories_used_in_this_study
Caption: of the genome, we used a bootstrapping approach (see methods, Fig. 3A, S-Fig. 2B, **S-Table 4**)
Genes (11): ADH5 ENO1 ENO2 HK1 HK2 NDEL1 PFKFB3 PFKM PGK1 SLC5A5 TPI1
